Source: Rummagene, which extracts columns of genes from supplementary tables. Genes are given as human symbols even where the study used another organism, and not in the table's order.

Genes (7): IL6, CRP, MMP9, HMGB1, IL10, S100B, IL17A
Column: ijms-26-07928.nxml-Table_1-Biomarker

Paper: PMC12386479
